Source: Rummagene, which extracts columns of genes from supplementary tables. Genes are given as human symbols even where the study used another organism, and not in the table's order.

Genes (59): ATP2B3, BBOF1, CDKL5, CEP104, CFAP100, CFAP126, CFAP157, CFAP161, CFAP20, CFAP206, CFAP221, CFAP298, CFAP299, CFAP300, CFAP36, CFAP43, CFAP44, CFAP45, CFAP46, CFAP47, CFAP52, CFAP53, CFAP54, CFAP57, CFAP58, CFAP61, CFAP65, CFAP69, CFAP70, CFAP73, CFAP74, CFAP77, CFAP97, CFAP99, DLEC1, DRC10, DRC2, DRC3, DRC7, DRC8, DRC9, EDF1, EFHB, ENKUR, FBXL13, IFT38, IFT46, ITPR2, LRGUK, LRTOMT, MMAB, NME7, NPHP3, PPIP5K2, PPP1R11, PPP4R4, PTRH2, UBA1, WDR5
Column: pone.0214687.s001.xlsx-S1_Table-Unnamed_1; pone.0214687.s001.xlsx-S1_Table-Unnamed_3
Caption: In-silico analysis was performed to identify the calcium-binding proteins in testis as shown in **S1 Table**  List of Cilia and Flagella associated proteins.(XLSX)  Click here for additional data file

Paper: PMC6443151
